Gene lists read by software from the paper's tables and supplementary files (Rummagene). Names were converted to human gene symbols, whatever the organism studied; row order is not kept.

Genes (5): GAPDH IL10 IL13 IL4 IL5
Column: pharmaceutics-17-00575.nxml-Table_1-Gene

Paper: PMC12114712
